Gene lists read by software from the paper's tables and supplementary files (Rummagene). Names were converted to human gene symbols, whatever the organism studied; row order is not kept.

Genes (20): ABCG2, BMI1, CD34, CD44, CTNNB1, EPAS1, EZH2, HIF1A, KDM5B, KLF4, LGR5, MYC, NANOG, NES, NOTCH1, POU5F1, PROM1, SOX2, TWIST1, ZFP42
Column: 12967_2025_7071_MOESM2_ESM.xlsx-Sheet1-Supplementary_Table_1_List_of_genes_involved_in_the_manuscript

Genes (370): AAK1, ABCB1, ABI3, ABI3BP, ACKR1, ADCK5, AGT, AHR, AKT1, ALOX15B, AR, ARF1, ARG2, ARID1A, ARID1B, ARID4B, ARPC1B, ARRB1, ASF1A, ASXL2, ATF6, ATG10, ATR, ATRAID, ATRX, ATXN10, AXL, BAP1, BCL2, BCL2L2, BCLAF1, BHLHE40, BIN1, BLK, BMP4, BMPR2, BNIP3L, BRAF, BRD7, BTG1, BTG2, CAPNS1, CARF, CASP2, CAV1, CAVIN1, CCL2, CCN2, CCN6, CCND1, CD34, CD82, CDC6, CDK18, CDK5, CDK5R1, CDKN1A, CDKN1B, CDKN1C, CDKN2A, CDKN2AIP, CDKN2B, CEACAM1, CEBPB, CHD5, CHEK1, CHEK2, CHUK, CKB, CLCA2, CPEB1, CREG1, CTNNB1, CXCL1, CXCR2, CYBB, DAO, DDB2, DHCR24, DHRS2, DLC1, DMTF1, DPP4, DUSP1, DYRK1A, E2F1, E2F7, EEF1E1, EGLN1, EGR2, EHF, EID3, EIF2AK2, ENG, ENTPD7, EP300, ERBB2, ERRFI1, ERVW-1, ESRRB, ETS1, ETS2, ETV6, EWSR1, FANCD2, FASN, FASTK, FBXO22, FBXO31, FBXO4, FGFR1, FGFR3, FOXA1, FOXO1, FOXO4, FOXP3, GADD45G, GATA4, GDF15, GEMIN2, GJA1, GKN1, GNG11, GNMT, GRIK2, GRK4, GRK6, HBP1, HDAC1, HEPACAM, HIPK2, HIRA, HK3, HMGA1, HMGA2, HNRNPC, HOPX, HRAS, HSPA9, HTRA1, IFI16, IFNG, IGFBP1, IGFBP3, IGFBP5, IGFBP7, IKBKG, IL1A, IL1R1, IL6, ING1, ING2, ING5, IRF1, IRF3, IRF5, IRF7, ITGB3, ITGB4, ITPK1, ITPKB, ITPR1, ITPR2, ITPR3, ITSN2, JAK2, JUNB, KAT5, KCNA1, KDM6B, KEAP1, KLF4, KNDC1, LATS2, LAYN, LIMK1, LPAR1, LY6D, MAD1L1, MAP2K1, MAP2K2, MAP2K6, MAP2K7, MAP3K14, MAP3K5, MAP3K6, MAP3K7, MAPK1, MAPK12, MAPK14, MAPKAPK5, MARCKS, MAST1, MATK, MAVS, MCRS1, MCU, MDP1, MEN1, MEOX1, METTL14, MINK1, MME, MNX1, MOB3A, MORC3, MOS, MST1, MT1G, MVK, MVP, MXD4, NADK, NCAPH2, NDRG1, NDST2, NEK4, NF2, NFKBIA, NINJ1, NLRX1, NOLC1, NOTCH1, NOTCH3, NOX1, NOX4, NQO1, NRAS, NRSN2, NUAK1, OGT, ORAI1, OTX2, PAK2, PAK4, PBRM1, PCGF2, PDCD10, PDGFB, PDIK1L, PDPK1, PDZD2, PEA15, PEBP1, PEX19, PGR, PHB1, PI4KB, PIK3R5, PIM1, PIN1, PINX1, PITX1, PLA2G2A, PLA2R1, PML, PMVK, PNPT1, POU3F1, POU5F1, PPARG, PPP2R1A, PPP2R5A, PRKCD, PRKCH, PRKD1, PRODH, PROX1, PTGS2, PTTG1, PURB, RAF1, RAP1GAP, RARB, RASSF1, RASSF5, RB1, RBL1, RBL2, RBM38, RBP1, RBPJ, RELA, RELB, RNASEL, ROMO1, RPL11, RPS14, RPS6KB1, RPTOR, RRP8, RTN4, RUNX1, SALL1, SELENBP1, SERPINB2, SERPINE1, SFN, SFRP1, SIAH1, SIK1, SIN3B, SLC13A3, SLC31A2, SLC5A2, SMAD1, SMAD3, SMAD5, SMARCB1, SMURF2, SOCS1, SOD2, SORBS2, SOX1, SOX2, SOX5, SP1, SPARC, SPI1, SPIN1, SPOP, SREBF1, SRSF1, SSX2, STAG2, STAT1, STAT3, STAT5A, STAT5B, STAT6, STK32C, STK4, STK40, SUMO2, SUMO3, SYK, TAGLN, TBPL1, TGFB1I1, TGFBI, TIGAR, TLR10, TLR2, TLR3, TMEM9B, TNFSF15, TOM1, TOP1, TOP3A, TP53, TP53BP1, TP53BP2, TP53INP1, TP63, TRIM28, TXNIP, TYK2, UBTD1, ULK3, USP28, VCAN, VENTX, WIF1, WNT16, WNT5A, XAF1, XPO1, YPEL3, ZCCHC10, ZFP36
Column: 12967_2025_7071_MOESM2_ESM.xlsx-Sheet1-Unnamed_1

Genes (1133): AADAT, AARS2, AASS, ABAT, ABCA9, ABCB10, ABCB6, ABCB7, ABCB8, ABCD1, ABCD2, ABCD3, ABHD10, ABHD11, ACAA1, ACAA2, ACACA, ACACB, ACAD10, ACAD11, ACAD8, ACAD9, ACADL, ACADM, ACADS, ACADSB, ACADVL, ACAT1, ACCS, ACLY, ACO2, ACOD1, ACOT11, ACOT13, ACOT2, ACOT7, ACOT9, ACP6, ACSF2, ACSF3, ACSL1, ACSL6, ACSM1, ACSM2A, ACSM2B, ACSM3, ACSM4, ACSM5, ACSS1, ACSS3, ADCK1, ADCK2, ADCK5, ADCY10, ADHFE1, AFG1L, AFG3L2, AGK, AGMAT, AGPAT4, AGPAT5, AGXT, AGXT2, AHCYL1, AIFM1, AIFM2, AIFM3, AK2, AK3, AK4, AKAP1, AKAP10, AKR1B10, AKR7A2, ALAS1, ALAS2, ALDH18A1, ALDH1B1, ALDH1L1, ALDH1L2, ALDH2, ALDH3A2, ALDH4A1, ALDH5A1, ALDH6A1, ALDH7A1, ALDH9A1, ALKBH1, ALKBH7, AMACR, AMT, ANGEL2, ANTKMT, APEX1, APOO, APOOL, ARF5, ARG2, ARL2, ARMC10, ARMCX1, ARMCX2, ARMCX3, ARMCX6, ASPNAT, ATAD1, ATAD3A, ATAD3B, ATP23, ATP5F1A, ATP5F1B, ATP5F1C, ATP5F1D, ATP5F1E, ATP5IF1, ATP5MC1, ATP5MC2, ATP5MC3, ATP5ME, ATP5MF, ATP5MF-PTCD1, ATP5MG, ATP5MJ, ATP5MK, ATP5PB, ATP5PD, ATP5PF, ATP5PO, ATPAF1, ATPAF2, ATPSCKMT, AUH, AURKAIP1, BAD, BAK1, BAX, BBC3, BCAT2, BCKDHA, BCKDHB, BCKDK, BCL2, BCL2A1, BCL2L1, BCL2L10, BCL2L11, BCL2L13, BCL2L2, BCO2, BCS1L, BDH1, BID, BIK, BLOC1S1, BNIP3, BNIP3L, BOK, BOLA1, BOLA3, BPHL, C15orf61, C1QBP, C2orf69, C5orf63, C6orf136, C8orf82, CA5A, CA5B, CARS2, CASP3, CASP8, CASP9, CAT, CBR3, CBR4, CCDC127, CCDC51, CCDC90B, CDK5RAP1, CEP89, CHCHD1, CHCHD10, CHCHD2, CHCHD3, CHCHD4, CHCHD5, CHCHD6, CHCHD7, CHDH, CHPT1, CISD1, CISD3, CKMT1A, CKMT1B, CKMT2, CLPB, CLPP, CLPX, CLYBL, CMC1, CMC2, CMC4, CMPK2, COA1, COA3, COA4, COA5, COA6, COA7, COA8, COASY, COMT, COMTD1, COQ10A, COQ10B, COQ2, COQ3, COQ4, COQ5, COQ6, COQ7, COQ8A, COQ8B, COQ9, COX10, COX11, COX14, COX15, COX16, COX17, COX18, COX19, COX20, COX4I1, COX4I2, COX5A, COX5B, COX6A1, COX6A2, COX6B1, COX6B2, COX6C, COX7A1, COX7A2, COX7A2L, COX7B, COX7B2, COX7C, COX8A, COX8C, COXFA4, COXFA4L3, CPOX, CPS1, CPT1A, CPT1B, CPT1C, CPT2, CRAT, CRLS1, CROT, CRY1, CRYZ, CS, CSKMT, CYB5B, CYB5R3, CYC1, CYCS, CYP11A1, CYP11B1, CYP11B2, CYP24A1, CYP27A1, CYP27B1, D2HGDH, DAP3, DARS2, DBI, DBT, DCAKD, DCXR, DDX28, DECR1, DELE1, DGLUCY, DGUOK, DHODH, DHRS1, DHRS2, DHRS4, DHRS7B, DHTKD1, DHX30, DIABLO, DLAT, DLD, DLST, DMAC1, DMAC2, DMAC2L, DMGDH, DMPK, DNA2, DNAJA3, DNAJC11, DNAJC15, DNAJC19, DNAJC28, DNAJC30, DNAJC4, DNLZ, DNM1L, DTYMK, DUS2, DUT, EARS2, ECH1, ECHDC1, ECHDC2, ECHDC3, ECHS1, ECI1, ECI2, ECSIT, EFHD1, EHHADH, ELAC2, ENDOG, EPHX2, ERAL1, ETFA, ETFB, ETFBKMT, ETFDH, ETFRF1, ETHE1, EXD2, EXOG, FABP1, FAHD1, FAHD2A, FAM162A, FAM185A, FARS2, FASN, FASTK, FASTKD1, FASTKD2, FASTKD3, FASTKD4, FASTKD5, FBXL4, FDPS, FDX1, FDX2, FDXR, FECH, FH, FHIT, FIS1, FKBP10, FKBP8, FLAD1, FMC1, FOXRED1, FPGS, FTH1, FTMT, FUNDC1, FUNDC2, FXN, GADD45GIP1, GARS1, GATB, GATC, GATD3, GATM, GCAT, GCDH, GCSH, GDAP1, GFER, GFM1, GFM2, GHITM, GLDC, GLOD4, GLRX2, GLRX5, GLS, GLS2, GLUD1, GLUD2, GLYAT, GLYCTK, GOLPH3, GOT2, GPAM, GPAT2, GPD2, GPT2, GPX1, GPX4, GRHPR, GRPEL1, GRPEL2, GRSF1, GSR, GSTK1, GSTZ1, GTPBP10, GTPBP3, GTPBP6, GUF1, GUK1, HADH, HADHA, HADHB, HAGH, HAO2, HARS2, HCCS, HDHD3, HDHD5, HEBP1, HEMK1, HIBADH, HIBCH, HIGD1A, HIGD2A, HINT1, HINT2, HINT3, HMGCL, HMGCS2, HOGA1, HPDL, HSCB, HSD17B10, HSD17B4, HSD17B8, HSDL1, HSDL2, HSPA9, HSPD1, HSPE1, HTATIP2, HTD2, HTRA2, IARS2, IBA57, IDE, IDH2, IDH3A, IDH3B, IDH3G, IDI1, IFI27, IMMP1L, IMMP2L, IMMT, ISCA1, ISCA2, ISCU, ISOC2, IVD, KARS1, KGD4, KMO, KYAT3, L2HGDH, LACTB, LACTB2, LAP3, LARS2, LDHAL6B, LDHB, LDHD, LETM1, LETM2, LETMD1, LIAS, LIG3, LIPT1, LIPT2, LONP1, LRPPRC, LYPLA1, LYPLAL1, LYRM1, LYRM2, LYRM4, LYRM7, LYRM9, MACROD1, MAIP1, MALSU1, MAOA, MAOB, MARCHF5, MARS2, MAVS, MCAT, MCCC1, MCCC2, MCCD1, MCEE, MCL1, MCRIP2, MCU, MCUB, MCUR1, MDH2, ME2, ME3, MECR, METAP1D, METTL15, METTL17, METTL4, METTL5, METTL8, MFF, MFN1, MFN2, MGARP, MGME1, MGST1, MGST3, MICOS10, MICOS13, MICU1, MICU2, MICU3, MIEF1, MIEF2, MIGA1, MIGA2, MIMS1, MIMS2, MIPEP, MISO1, MIX23, MLYCD, MMAA, MMAB, MMADHC, MMUT, MOCS1, MPC1, MPC1L, MPC2, MPST, MPV17, MPV17L, MPV17L2, MRM1, MRM2, MRM3, MRPL1, MRPL10, MRPL11, MRPL12, MRPL13, MRPL14, MRPL15, MRPL16, MRPL17, MRPL18, MRPL19, MRPL2, MRPL20, MRPL21, MRPL22, MRPL23, MRPL24, MRPL27, MRPL28, MRPL3, MRPL30, MRPL32, MRPL33, MRPL34, MRPL35, MRPL36, MRPL37, MRPL38, MRPL39, MRPL4, MRPL40, MRPL41, MRPL42, MRPL43, MRPL44, MRPL45, MRPL46, MRPL47, MRPL48, MRPL49, MRPL50, MRPL51, MRPL52, MRPL53, MRPL54, MRPL55, MRPL57, MRPL58, MRPL9, MRPS10, MRPS11, MRPS12, MRPS14, MRPS15, MRPS16, MRPS17, MRPS18A, MRPS18B, MRPS18C, MRPS2, MRPS21, MRPS22, MRPS23, MRPS24, MRPS25, MRPS26, MRPS27, MRPS28, MRPS30, MRPS31, MRPS33, MRPS34, MRPS35, MRPS5, MRPS6, MRPS7, MRPS9, MRRF, MRS2, MSRA, MSRB2, MSRB3, MT-ATP6, MT-ATP8, MT-CO1, MT-CO2, MT-CO3, MT-CYB, MT-ND1, MT-ND2, MT-ND3, MT-ND4, MT-ND4L, MT-ND5, MT-ND6, MTARC1, MTARC2, MTCH1, MTCH2, MTERF1, MTERF2, MTERF3, MTERF4, MTFMT, MTFP1, MTFR1, MTFR1L, MTFR2, MTG1, MTG2, MTHFD1L, MTHFD2, MTHFD2L, MTHFS, MTIF2, MTIF3, MTO1, MTPAP, MTRES1, MTRF1, MTRF1L, MTRFR, MTX1, MTX2, MTX3, MUL1, MUTYH, MYG1, MYO19, NADK2, NAGS, NARS2, NAXD, NAXE, NBR1, NDUFA1, NDUFA10, NDUFA11, NDUFA12, NDUFA13, NDUFA2, NDUFA3, NDUFA5, NDUFA6, NDUFA7, NDUFA8, NDUFA9, NDUFAB1, NDUFAF1, NDUFAF2, NDUFAF3, NDUFAF4, NDUFAF5, NDUFAF6, NDUFAF7, NDUFAF8, NDUFB1, NDUFB10, NDUFB11, NDUFB2, NDUFB3, NDUFB4, NDUFB5, NDUFB6, NDUFB7, NDUFB8, NDUFB9, NDUFC1, NDUFC2, NDUFS1, NDUFS2, NDUFS3, NDUFS4, NDUFS5, NDUFS6, NDUFS7, NDUFS8, NDUFV1, NDUFV2, NDUFV3, NEU4, NFS1, NFU1, NGRN, NIF3L1, NIPSNAP1, NIPSNAP2, NIPSNAP3A, NIPSNAP3B, NIT1, NIT2, NLN, NLRX1, NME3, NME4, NME6, NMNAT3, NNT, NOA1, NOCT, NRDC, NSUN2, NSUN3, NSUN4, NT5DC2, NT5DC3, NT5M, NTHL1, NUBPL, NUDT13, NUDT19, NUDT2, NUDT5, NUDT6, NUDT8, NUDT9, OAT, OCIAD1, OCIAD2, OGDH, OGDHL, OGG1, OMA1, OPA1, OPA3, OSBPL1A, OSGEPL1, OTC, OXA1L, OXCT1, OXCT2, OXLD1, OXNAD1, OXR1, OXSM, PABPC5, PAICS, PAM16, PANK2, PARK7, PARL, PARS2, PC, PCBD2, PCCA, PCCB, PCK2, PDE12, PDE2A, PDF, PDHA1, PDHA2, PDHB, PDHX, PDK1, PDK2, PDK3, PDK4, PDP1, PDP2, PDPR, PDSS1, PDSS2, PET100, PET117, PEX11B, PGAM5, PGS1, PHB1, PHB2, PHYH, PICK1, PIF1, PIGBOS1, PINK1, PISD, PITRM1, PLD6, PLGRKT, PLPBP, PLSCR3, PMAIP1, PMPCA, PMPCB, PNKD, PNPLA8, PNPO, PNPT1, POLB, POLDIP2, POLG, POLG2, POLQ, POLRMT, PPA2, PPIF, PPM1K, PPOX, PPTC7, PRDX2, PRDX3, PRDX4, PRDX5, PRDX6, PRELID1, PRELID2, PRELID3A, PRELID3B, PREPL, PRIMPOL, PRKACA, PRKN, PRODH, PRODH2, PRORP, PRSS35, PRXL2A, PTCD1, PTCD2, PTCD3, PTGES2, PTGR3, PTPMT1, PTRH1, PTRH2, PUS1, PUSL1, PXMP2, PXMP4, PYCR1, PYCR2, PYURF, QDPR, QRSL1, QTRT1, RAB24, RAB5IF, RARS2, RBFA, RCC1L, RDH13, RDH14, RECQL4, REXO2, RFK, RHOT1, RHOT2, RIDA, RMDN1, RMDN3, RMND1, RNASEH1, ROMO1, RPIA, RPUSD3, RPUSD4, RSAD1, RTL10, RTN4IP1, SAMM50, SARDH, SARS2, SCO1, SCO2, SCP2, SDHA, SDHAF1, SDHAF2, SDHAF3, SDHAF4, SDHB, SDHC, SDHD, SDR39U1, SDSL, SELENOO, SEPTIN4, SERAC1, SERHL2, SETD9, SFXN1, SFXN2, SFXN3, SFXN4, SFXN5, SHMT2, SIRT3, SIRT4, SIRT5, SLC25A1, SLC25A10, SLC25A11, SLC25A12, SLC25A13, SLC25A14, SLC25A15, SLC25A16, SLC25A18, SLC25A19, SLC25A20, SLC25A21, SLC25A22, SLC25A23, SLC25A24, SLC25A25, SLC25A26, SLC25A27, SLC25A28, SLC25A29, SLC25A3, SLC25A30, SLC25A31, SLC25A32, SLC25A33, SLC25A34, SLC25A35, SLC25A36, SLC25A37, SLC25A38, SLC25A39, SLC25A4, SLC25A40, SLC25A41, SLC25A42, SLC25A43, SLC25A44, SLC25A45, SLC25A46, SLC25A47, SLC25A48, SLC25A5, SLC25A51, SLC25A52, SLC25A53, SLC25A6, SLC30A9, SLC8B1, SLIRP, SMDT1, SMIM20, SMIM8, SNAP29, SND1, SOD1, SOD2, SPATA19, SPATA20, SPG7, SPHK2, SPHKAP, SPIRE1, SPR, SPRYD4, SPTLC2, SQOR, SSBP1, STAR, STARD7, STOM, STOML2, STX17, STYXL1, SUCLA2, SUCLG1, SUCLG2, SUGCT, SUOX, SUPV3L1, SURF1, SYNJ2BP, TACO1, TAMM41, TARS2, TCAIM, TDRKH, TEFM, TFAM, TFB1M, TFB2M, THEM4, THEM5, THG1L, THNSL1, TIMCC, TIMM10, TIMM10B, TIMM13, TIMM17A, TIMM17B, TIMM21, TIMM22, TIMM23, TIMM29, TIMM44, TIMM50, TIMM8A, TIMM8B, TIMM9, TIMMDC1, TK2, TMEM11, TMEM126A, TMEM126B, TMEM143, TMEM14C, TMEM177, TMEM186, TMEM205, TMEM65, TMEM70, TMLHE, TOMM20, TOMM20L, TOMM22, TOMM34, TOMM40, TOMM40L, TOMM5, TOMM6, TOMM7, TOMM70, TOP1MT, TOP3A, TRAP1, TRIAP1, TRIT1, TRMT1, TRMT10C, TRMT2B, TRMT5, TRMT61B, TRMU, TRNT1, TRUB2, TSFM, TSPO, TST, TSTD1, TTC19, TUFM, TWNK, TXN2, TXNRD1, TXNRD2, UCP1, UCP2, UCP3, UNG, UQCC1, UQCC2, UQCC3, UQCC4, UQCR10, UQCR11, UQCRB, UQCRC1, UQCRC2, UQCRFS1, UQCRH, UQCRQ, USP30, VARS2, VDAC1, VDAC2, VDAC3, VPS13D, VWA8, WARS2, XPNPEP3, YARS2, YBEY, YME1L1, YRDC
Column: 12967_2025_7071_MOESM2_ESM.xlsx-Sheet1-Unnamed_2

Genes (10): AXL, BHLHE41, CDKN1B, DIRAS3, EPHA5, H2BC12, LIFR, MAPK14, NR2F1, PLAUR
Column: 12967_2025_7071_MOESM2_ESM.xlsx-Sheet1-Unnamed_3

Genes (221): AMBRA1, APOL1, ARNT, ARSA, ARSB, ATF4, ATF6, ATG10, ATG101, ATG12, ATG13, ATG14, ATG16L1, ATG16L2, ATG2A, ATG2B, ATG3, ATG4A, ATG4B, ATG4C, ATG4D, ATG5, ATG7, ATG9A, ATG9B, ATIC, BAG1, BAG3, BAK1, BAX, BCL2, BCL2L1, BECN1, BID, BIRC5, BIRC6, BNIP1, BNIP3, BNIP3L, CALCOCO2, CAMKK2, CANX, CAPN1, CAPN10, CAPN2, CAPNS1, CASP1, CASP3, CASP4, CASP8, CCL2, CCR2, CD46, CDKN1A, CDKN1B, CDKN2A, CFLAR, CHMP2B, CHMP4B, CLN3, CTSB, CTSD, CTSL, CX3CL1, CXCR4, DAPK1, DAPK2, DDIT3, DIRAS3, DLC1, DNAJB1, DNAJB9, DRAM1, EDEM1, EEF2, EEF2K, EGFR, EIF2AK2, EIF2AK3, EIF2S1, EIF4EBP1, EIF4G1, ERBB2, ERN1, ERO1A, FADD, FAS, FKBP1A, FKBP1B, FOS, FOXO1, FOXO3, GAA, GABARAP, GABARAPL1, GABARAPL2, GAPDH, GNAI3, GOPC, GRID1, GRID2, HDAC1, HDAC6, HGS, HIF1A, HSP90AB1, HSPA5, HSPA8, HSPB8, IFNG, IKBKB, IKBKE, IL24, IRGM, ITGA3, ITGA6, ITGB1, ITGB4, ITPR1, KIF5B, KLHL24, LAMP1, LAMP2, MAP1LC3A, MAP1LC3B, MAP1LC3C, MAP2K7, MAPK1, MAPK3, MAPK8, MAPK8IP1, MAPK9, MBTPS2, MLST8, MTMR14, MTOR, MYC, NAF1, NAMPT, NBR1, NCKAP1, NFE2L2, NFKB1, NKX2-3, NLRC4, NPC1, NRG1, NRG2, NRG3, P4HB, PARP1, PEA15, PELP1, PEX14, PEX3, PIK3C3, PIK3R4, PINK1, PPP1R15A, PRKAB1, PRKAR1A, PRKCD, PRKCQ, PRKN, PTEN, PTK6, RAB11A, RAB1A, RAB24, RAB33B, RAB5A, RAB7A, RAC1, RACK1, RAF1, RB1, RB1CC1, RELA, RGS19, RHEB, RPS6KB1, RPTOR, RUBCN, SAR1A, SERPINA1, SESN2, SH3GLB1, SIRT1, SIRT2, SPHK1, SPNS1, SQSTM1, ST13, STK11, SUPT20H, TBK1, TM9SF1, TMEM74, TNFSF10, TP53, TP53INP2, TP63, TP73, TSC1, TSC2, TUSC1, ULK1, ULK2, ULK3, USP10, UVRAG, VAMP3, VAMP7, VEGFA, VMP1, WDFY3, WDR45, WDR45B, WIPI1, WIPI2, ZFYVE1
Column: 12967_2025_7071_MOESM2_ESM.xlsx-Sheet1-Unnamed_4

Genes (167): ABCB6, ACACA, ACSL3, AHSA1, AKR1C1, ANXA2, APLN, ARID5B, ATP13A2, ATP7A, BAK1, BATF, BAX, BSG, CA9, CAD, CARS1, CASP1, CASP4, CASP6, CASP7, CAT, CCL20, CCL21, CD27, CD274, CD276, CDK1, CDKN2A, CDO1, CDV3, CFHR3, CFHR4, CHMP4B, CHORDC1, CISD1, CLN3, CMKLR1, COX17, CTSA, CXCL9, CXCR6, CYP27A1, CYP2C9, CYP3A7, CYP4A11, DBH, DDX3X, DNASE1L3, DPYSL2, DYNLL1, EHHADH, EIF2S1, EPO, ETV4, EZH2, F5, FABP4, FADD, FSCN1, G6PD, GBA1, GCSH, GLB1, GLS, GPD1L, GPX4, GSDME, GZMA, GZMB, HAGH, HAO2, HDAC1, HDAC2, HDGF, HEXB, HK2, HLA-DQA1, HLA-DRB1, HLA-E, HMGCS2, HSPA8, IDO1, IL18RAP, IL7R, KDR, KIF20A, KLF2, LAG3, LAPTM4B, LDHA, LGALS3, LIPT1, METTL3, MTHFD1L, NAT1, NFS1, NKG7, NLRP6, NOD1, NQO1, NSUN4, NT5DC2, NUDC, OAZ1, OGDHL, PAM, PBK, PDCD1LG2, PDLIM3, PDLIM7, PER1, PFKFB3, PIK3R1, PLCB1, PLCB3, PLCG2, PLK1, PLPP1, POLQ, PPARG, PPAT, PPM1G, PPP1CB, PPP1CC, PPT1, PRDX1, PRKCD, PRKCQ, PSMB10, RACGAP1, RECQL4, RGS2, RIPK3, RORC, S100A9, SCAF11, SFN, SGCB, SHARPIN, SLC27A5, SLC2A1, SLC7A11, SNCA, SPINK5, SPP1, SPP2, SRXN1, STAT1, STC2, STEAP4, TAF6, TFDP1, TIGIT, TNFRSF11B, TOMM40L, TP53, TRMT6, TRPC4AP, TRPM1, TRPM6, TXNRD1, TYMS, UCK2, YTHDF1, ZC3HAV1, ZWINT
Column: 12967_2025_7071_MOESM3_ESM.xlsx-Sheet1-Unnamed_2

Paper: PMC12487417
